Source: Rummagene, which extracts columns of genes from supplementary tables. Genes are given as human symbols even where the study used another organism, and not in the table's order.

Genes (15): ANGPT1, ANKRD9, CDH2, FHL2, HDAC4, HSP90AA1, IGFBP3, KLF3, KLF4, MDFIC, MTMR3, TRMT61A, USP13, YAP1, YY1
Column: ijms-24-14534.nxml--Target
Caption: most miRNAs mainly affect the proliferation and differentiation of myoblasts and satellite cells (see **Table 1**)  Types and functions of animal skeletal muscle-associated miRNAsMTMR3KLF3Meox2KLF4YY1TRMT61AANKRD9FHL2MDFICRAD9A and MYOGMyoD1YAP1UnknownCaspase-3 and NCOR1ANGPT1USP13IGFBP3HSP90AA1Ezh1CDH2Mef2cHDAC4SRF, TGFBR1

Paper: PMC10572267
